Paper: PMC4467411
Source: Rummagene, which extracts columns of genes from supplementary tables. Genes are given as human symbols even where the study used another organism, and not in the table's order.

Column: oncotarget-06-5918.nxml--Gene
Caption: of both siblings. Altogether we discovered 15 such variants that are summarized in Table **2**  SNVs in tumor DNA of the siblings that were not present in their leukocyte DNAARHGEF16LOXL3CCDC170ARID1BRAPGEF5NAALAD2CSPG4PKMYT1SRCAPKIAA0182TP53RBFOX3ALKBH7CNOT3GTPBP5
Genes (15): ARHGEF16 RBFOX3 MTG2 ARID1B TP53 SRCAP NAALAD2 PKMYT1 GSE1 CSPG4 CNOT3 ALKBH7 LOXL3 RAPGEF5 CCDC170

Column: oncotarget-06-5918-s001.xlsx-Blatt1-Gene
Caption: set of 10 genes that are summarized together with their scores in Figure 2. **Supplemental Table 1**
Genes (435): OVCH2 LAMA1 DNAH10 LILRB2 ITPRID1 HEATR1 MTNAP1 PREX1 CAP1 NUGGC APOL1 NACA ZNF117 ANKLE1 CFAP74 CUBN CELSR1 GAA ACTL9 NID2 ACAN FCRL5 TACC2 PIEZO1 SLC6A18 TAPBPL TRMT9B ALPK3 HPS4 QRICH2 PLXND1 C11orf16 OR4C16 WHRN OR13F1 TNS1 SCARF2 ADAM8 IFI16 INMT MDN1 MCPH1 MOV10L1 CCDC88B COL17A1 EPB41L4A MYEOV USH2A ZNF280A GP6 CRACD NUP210 OR2L8 MROH2B MLIP SYNE1 PTPRB FCGBP LGALS8 ZNF778 MUC4 PFAS SVIL XIRP2 KRTAP10-10 CROCC NLRP5 SIGLEC12 SLFN11 SHROOM3 MYOM3 DNAH17 TAS2R42 PSMG4 NES RTTN NWD1 LRTM3 CLCA1 LILRA6 DNHD1 FAT4 SPEF2 DNAH14 CASP12 ABCC6 ULK4 OR8D4 TNN NBAS FAT2 RBMXL3 OR13C5 ALDH3B2 SLFN14 ZNF80 PIH1D1 GREB1 MKI67 MUC16 OR5P2 OR2M7 SLFN13 ZNF804A PITRM1 GARIN5B SHOC1 ANKRD36 FAM184B ADAMTS16 CDHR5 TMEM132C AHNAK2 TRDN FAT1 PSG3 MYCBPAP CRNKL1 PSG5 PXDNL PRRC2C DNAAF1 NLRP1 AMACR OR2B11 ZNF805 IQGAP2 SLC22A24 OR52H1 APOB OR52L1 OR2C3 CPAMD8 EBLN2 OR5B3 LOXHD1 SNX19 ERAP1 RAI1 TXNDC2 CCDC157 DST OR52E6 AKAP12 COQ3 TAS2R31 MEGF6 CSNK2A3 NEIL3 ESPL1 CDCP2 RYR3 MUC20 ATP7B CYP2D6 PKD1L1 TAS2R20 OR4D6 OBSCN PRAMEF2 KIAA1614 ANKRD24 MAP2K3 FLG WDR87 CCDC85A BTN2A1 OR8H2 HS3ST6 P2RX7 NLRP6 KANK4 SPATA31F1 ARHGEF40 ZNF534 NIN COL4A3 LPA WDR62 WDFY4 LUZP1 DDX60L CGNL1 TRPM2 DUOX2 OR1I1 RFPL2 RNF213 GEMIN4 SPMIP2 DTHD1 TNC PRPH2 FOCAD TTC21A OR1L6 CA6 SAMD15 DZIP1L GEN1 NLRP8 SIRPB1 SON VSIG10L PLEC FREM2 TG SETX SPTBN5 PKHD1L1 TRIOBP DNAH5 MAGEC1 TMEM176A MYPN PARD3B OR8U3 MYO3A OR6N1 ADAMTSL3 SLC35G6 SYDE2 ZNF681 F5 ZNF221 FAM149A CR1 CYP4F12 EHBP1L1 SYTL2 TLR10 CR2 MPP2 NSUN7 RIF1 TOPAZ1 PIKFYVE CD6 CR1L EXOC3L4 CDH23 MYG1 GRIN3A OBSL1 MOCOS HEMK2 CLEC1B DHX37 SLC9C1 ETAA1 MXRA5 PPP1R3A ADGRV1 KRT10 KRTAP5-5 PMS2 NRAP CHL1 ELAPOR1 SLC22A25 DSPP KNL1 FBN3 ZNF626 TPCN2 MORC1 SPATA20 TBC1D8 UGGT2 TAS1R2 MIA2 AKR7A3 TRPM5 KLHL38 CEACAM20 ANO9 CACNA1C CAND2 VWDE GDPGP1 ABCA6 GPRIN2 OR14I1 MEAK7 ZG16 CD5 DNAH11 PRRT3 PKHD1 TAF1B ZMYM5 USP36 IDUA CDHR2 HRNR CLCNKB PZP BCLAF1 MUC12 ABCA13 CILP ABCB5 OR51M1 MT4 EYS MINDY4 PDLIM5 PM20D1 A2ML1 LRRK2 PARP4 PLEKHG4B ZNF469 ZNF598 PRUNE2 AKAP3 HELZ2 WNK1 UPK3B CES1 AKAP1 BPIFB4 FAM186A LRP4 RINL OR2D2 CMYA5 PDE4DIP ATG2B ARHGEF10L TOR1AIP1 NEB ZNF214 ABCA12 TAF3 LAMA4 TICRR TTN DNAH6 LILRB1 OR52N4 TOGARAM2 COL6A5 HAP1 ALPK2 LAMA5 ADGRE1 PLIN4 CENPN PATJ MADCAM1 FRAS1 CEP295 PLXNB3 HIVEP3 NUDT22 KIF20B IRAG1 CNPPD1 PKD1L2 IGFN1 OVCH1 CYP2A7 ZFYVE16 SCN10A ZNF180 EXD3 ZZEF1 OR51B2 ZC3H3 SARM1 RSPH3 OR1B1 SIGLEC1 ZNF224 DNAH12 KIAA0753 SYNE2 CNDP1 CCDC7 IGSF22 KRTAP12-2 PTPRH UBQLNL MAGIX ZNF543 SAXO6 OR52N1 FNDC1 VWA3B DLC1 TASOR2 CCDC66 MROH7 ALPK1 SCARF1 MAGEB16 SH3RF2 PRRC2B FNDC7 SLC29A3 CCDC27 ZNF443 DCHS2 RP1L1 EXO1 FAM90A1 TSPOAP1 GBP6 CD200R1 CRB2 PRMT2IP KRT32 KRTAP10-1 FPR1 KLHDC7A MUC5B AKAP13 SCN4A ZNF85 COL5A3 MYO18B METTL27 C7orf57 NAALADL2 PCNT FAT3 MYO1C FN1 LRRC56 PRB4 UMODL1 TNR ABCA7 BDP1

Column: oncotarget-06-5918-s004.xlsx-Tabelle1-node1
Caption: adding 20 additional partner genes. The interactions together with all scores are provided in **Supplemental Table 4**
Genes (32): CD5 STARD3 EGFR CFH CR1 TRIM22 EGF HIVEP1 PIK3C2G COL4A4 KIF7 LAMA1 ERBB2 EPS15 CD6 MYO18B SOS1 GRB2 F5 IRS1 CBL ERBB3 F2 UBC STAT3 OR2V2 COL4A3 RRM2 SERPINC1 PMS2 NEFH GAB2

Column: oncotarget-06-5918-s004.xlsx-Tabelle1-node2
Caption: adding 20 additional partner genes. The interactions together with all scores are provided in **Supplemental Table 4**
Genes (32): TNN IRS1 F2 STAT3 C3 EGF GRB2 CBL COL4A3 GAB1 EGFR LCP2 RRM2 ERBB2 ANKRD11 TG RRM1 APOL3 MLH1 DNAH17 TICRR SERPINC1 ERBB3 COL4A5 GAB2 ARAP3 CHI3L1 CD6 TRPA1 PMS2 OR2B11 UBC

Column: oncotarget-06-5918-s002.xlsx-cumulative_genes_all_revision_t-RAI1
Caption: and PTPRB in Figure 3, for the remaining genes respective material is available in **Supplemental Table 2**
Genes (36): MYO3A OR2F2 LAMA1 FLG MUC5B CR1 RAI1 PTPRB PKD1L2 MKI67 ZMYM5 F5 SIGLEC12 TTN PCNT FAT1 PSG5 XIRP2 OBSCN ABCA7 PARP4 ZNF717 CROCC ZNF804A IQCN ARSD LRTM3 AKAP1 ALPK2 COL27A1 ADGRV1 OVCH1 MYEOV ZNF91 ZNF280A TASOR2
